Paper: PMC7931766 (part 2 of 2)
Source: Rummagene, which extracts columns of genes from supplementary tables. Genes are given as human symbols even where the study used another organism, and not in the table's order.

Column: jitc-2020-001506supp002.xlsx-S6_189Time_Response-Symbol
Genes (177): ARRB1, NCBP1, TUBGCP3, ENDOD1, FNDC4, NAGPA, DENND2A, QRFP, GKN2, AKR1C1, CRMP1, ZFYVE9, LIPT1, GALC, BHMT2, KCNJ10, TXNDC2, CDC14A, ZNF57, S100A10, ANO2, ARL4D, RBP7, HSF2BP, CMTM4, YAP1, ZUP1, SIX2, BICC1, ASTE1, PTGFRN, PKD2L1, SMARCA1, TLCD3A, CHST12, THYN1, LRRN4CL, MMP3, ABHD6, C1QTNF3, DVL1, MAN2B1, SGCE, GLIS2, TTC21A, CDKN2AIP, TMEM86A, TEAD1, HEXA, ZSWIM1, CALU, RNPC3, SLC18B1, ASS1, NCS1, SLC13A3, PVALB, SLCO2B1, C3, GPC1, CARD9, TSPAN8, HOXC10, DNM1, OAF, ZSWIM7, PSIP1, NKTR, UFSP1, ZFHX4, CRTAC1, FBXO17, LAIR2, CETP, ZKSCAN3, TM2D2, FZD1, TF, IL18, VPS33B, ZNF879, HOXC6, SLC12A8, HOXC4, DZIP3, CDC14B, ACVRL1, CSGALNACT1, RGS3, CYP7B1, RENBP, P2RY1, SH2D4A, FAM114A1, MAN2A1, UGT2B15, AOX1, PTPRD, SDK1, MAN1C1, CHRDL1, SP6, TENM4, C2CD4B, PACC1, PMEPA1, P3H4, PTGDR, NAAA, SGMS2, ISM1, IRX6, TFAP2C, CYTL1, RSPH3, HPD, CSTF2, NDNF, LRWD1, NPR3, FAT1, CHL1, GPAM, CIDEC, TMEM144, AKR1C2, ABCG1, ENOX1, GPR137B, MRO, NRROS, ZNF768, C2CD3, ZNF77, UAP1, ASAP2, CENPM, FSTL1, GLB1, APBB2, ARL11, STEAP1, EMX2, SENP7, ADORA3, SLC38A6, RASGRP2, NPL, FKBP9, UGDH, VCAM1, TMEM26, IGFBP5, PATL2, LRP11, FAM43B, PALD1, EGFR, ARHGEF5, NCKAP1, MT1E, TNFSF8, G0S2, CDON, HS3ST2, PARP8, ZBTB10, PENK, MLLT10, RTL8C, REPS1, INSYN2B, NCALD, GDF10, MTF2, SPTA1, MSX2

Column: jitc-2020-001506supp002.xlsx-S7_Screen_CD3TCR_1336sig-Symbol
Genes (1270): ZNF343, AK8, FMNL1, SLC31A2, MERTK, CD40LG, CD74, CASP10, ZFYVE9, SH2D1A, ALOX5, EXD2, ELF1, TCL1A, TOX, DENND2D, NPL, CDC42, CLEC6A, TRAF3IP3, ARPC3, USP15, ZDHHC15, TNIP2, CACNA1H, SIT1, RSAD2, NCOA4, TIMM21, PLEKHB2, CXCR3, HAPLN3, GBP1, KCNK13, SOX12, CYB561D2, BMPR1B, ADGRE2, PPFIBP1, IPO4, CD247, PPM1M, SELL, SEMA4D, MAN2B1, HOXB8, RGS19, PCDHB10, PRKAA2, GM2A, LAT2, CD226, HLA-E, RELT, ISG20, SHKBP1, IL7R, POU5F2, CLEC10A, ZNF600, EOMES, S100A11, ARRB1, PSMB9, APOL4, VEZF1, RNF217, RGS18, ADPGK, STAT1, RUNX3, RAC2, ITGAX, FCRL5, NCF4, ABI2, CYB561A3, THRA, GZMB, S100A4, RASAL3, WAS, PCDHB13, CTNNA3, PRKCB, CCRL2, ADAM28, ASPHD2, TIPE2, LZTS2, LAP3, EVI2A, SIGLEC1, EAF2, SPCS3, NANS, CD83, ZNF615, ACSL6, CD48, NRROS, IRF9, HLA-DOA, SYK, PZP, FZD3, CD28, RIC8B, ATXN7, ABI3, ZNF385A, MS4A6A, IRF2, HPS5, CD47, FUCA1, LGMN, CD5, SH2D2A, ITGA7, BTG2, DHRS9, MYO6, IL6R, LRRC25, BLK, DOCK2, ABHD3, TNF, SP140L, RETREG1, CD84, IFIH1, HLA-F, ARHGAP9, KCNAB2, ZNF596, ACTR3, CAPZA1, PACSIN3, PRF1, GMFG, EVL, PLEK, NLRC3, ZNF101, CCL3, MCL1, DCK, NAGA, H2BC9, MYD88, LPXN, GCLC, CCR4, GPR65, TESPA1, RAB39A, PRKCD, FAM91A1, WLS, FTL, GINS3, ZNF831, BMF, AKIRIN2, BTN3A1, FOXN2, P2RX5, DTHD1, LRP4, FAM229B, PPT1, CCL5, EVI2B, STK17B, ANKRD22, ZHX3, ARHGAP29, APOL6, IL12RB1, SH3BGRL3, IL10RB, LRP5, PYCARD, DBI, DUSP2, ARPC1B, SLC16A10, TLE1, MAX, MFSD1, RNF213, CD4, RCAN3, BEND4, HOXD3, CELF2, SCRG1, STAT4, LRRK1, LRATD1, BRMS1L, IFT38, MAPKAP1, SMARCA1, HES1, OAS1, ATG3, XKR7, KDM1B, TMEM244, NCKAP1L, FCN1, OTUD7B, RAB40B, CD163, SACM1L, MTCL1, AIM2, YWHAZ, ARAP2, NCK1, SORBS2, AIF1, TNFRSF9, SURF4, OTULINL, MEX3D, CD109, CADPS, FLNB, CTSW, TNFSF4, A4GALT, DOK5, GPRC5C, KLRC3, RHOF, PDE3B, CFDP1, PTPN7, SELPLG, CD320, IL17RD, LILRA4, WDFY4, SOWAHD, OTUD3, BBS7, NPAT, GPX1, LY86, PLEKHA4, TCF7, PYHIN1, LURAP1L, IFT81, POU2F2, SRGN, LTB, GZMK, ELF4, VSTM5, APOBEC3H, FAM13C, SS18L2, SDC3, PLEKHO2, MSL2, LCP2, TEAD3, GFI1, HTATIP2, SLC12A4, TM6SF1, DRAM2, UBD, SFMBT2, MSRB2, SIGLEC14, SPATA6, TIGIT, PM20D2, GPR141, CPLX1, TMTC3, XPO6, CCL22, HCFC1R1, PIM2, FCRL1, FCRL3, GSTK1, FAM162B, CMTM6, TBC1D10C, CD79A, GIMAP6, CCL4, PARP14, RGS10, GIMAP7, GLUL, TLR2, IDO1, LAMP3, CDC5L, SEMA6C, MORC3, IL24, GAS7, TNFRSF13B, ITGAM, UBE2F, NCKAP1, MARK1, LY96, APOBEC3D, KCTD5, NELL2, CNTRL, NLRP7, CD27, CORO1A, SAMHD1, ITGB7, OXNAD1, USP54, RASA2, DOCK1, CD7, SERPINB9, FANCA, HIGD1B, CLIC2, PTPN18, BTLA, RNF44, FGD2, RAB8A, PIK3C2A, CTSC, MPP1, FCGR2A, GNAI1, PAK1, AMOT, TMC8, RCN2, CCR2, LRRC49, DENND1B, DAAM2, CGAS, SLA2, BCL2A1, MBOAT1, PRDM1, LYST, MAGI1, GCNT1, MIS18BP1, PLD3, BID, IFNAR2, UNC45A, MAGI2, CARD9, BCKDHB, NFAM1, RNF125, ACER3, ARPC2, NR2F2, BDH2, PCDHB12, CEP128, BLM, TRMT5, CAB39, FPR3, RASD2, MSL3, SH3KBP1, MCHR1, MS4A4A, PGAP4, ITK, GALNT6, BCL11B, RBPMS, RAB14, HSPB2, MYO1F, PIK3CD, SLAMF7, LIMK1, ICAM3, GHRL, MAST3, KCNJ10, CYBB, SLC37A2, PRMT5, HLA-DPA1, PAG1, ADRB2, WWP1, LYZ, PALS1, IL16, PTPRG, CD52, CD38, HVCN1, EEIG1, ARHGAP27, PTK2B, TCEAL2, IRF8, CPVL, TAPBP, SLC25A4, FILIP1, PLAC8, DNASE2, DEF6, MAFB, BATF, ADRA2B, SPI1, DENND1C, ME2, SPIC, DCUN1D4, MASP1, MVB12B, ANG, CD8B, CMKLR1, TNFRSF1B, STXBP4, TTLL5, RAB35, CYRIA, RAB11FIP4, KLRD1, TIMD4, SLCO2B1, FCRL2, TRIM23, TRANK1, PRKCH, DNMBP, BTN3A2, PARP15, GGA2, PAQR8, PSMA5, DDX60, DOP1B, SAMD3, HELB, PRAM1, HSPA2, HOXA5, ETV7, SLA, ST3GAL5, TNFRSF17, TMEM229B, TRIM22, RAP2B, TOX2, AP1B1, ARRB2, UTP4, DNAJA1, MYCBP2, MEI1, FUOM, ADCY5, TRAFD1, GPR183, P2RY8, LILRB3, HOXB3, LRIG3, PI4K2A, GBP4, RABGAP1L, TCF15, CRTAM, BAHCC1, CTSS, PHKA1, IL2RB, STK4, ACAP1, HLA-DPB1, EPB41L1, LPIN2, VOPP1, ARHGDIB, TDRP, PFN1, ATM, SQOR, LAT, STAT5A, HACE1, ICOS, TENT5C, SLF1, HACD4, CIITA, ASCL2, BTN3A3, CD3G, COTL1, JCHAIN, FXYD1, EIF2B2, TTC28, APOE, NLRC4, LIMCH1, ZBP1, TEP1, OLR1, MID2, IL10RA, NAB1, HILPDA, ARHGAP30, TRAF5, IFNGR2, AZIN1, SEZ6L2, CYTH1, EPHA1, NCF2, KLRC1, CD3E, PSMB8, TYROBP, ZDHHC18, CAP1, UBASH3A, AKAP6, LAX1, SH3BP1, EMB, HPSE, C1QA, TMEM156, NKG7, HLA-C, CD2, LGALS9, CCR1, KBTBD8, SIRPB2, DOK3, REL, PRDX1, SEPTIN1, NCOR2, HAVCR2, ACVR2B, SEPTIN6, CD180, GMIP, GRK3, BCHE, CCM2, LSP1, MEX3A, MYCL, FLT3LG, TLR10, SLFN12L, DOCK8, TBX21, HLA-DMA, WASF1, IFT43, CLEC2D, ZNF579, H3C11, XRN1, HCK, LRP6, ZC4H2, LDB3, HOXA4, LY9, PPP1R3C, APOBEC3C, PLA2G2D, CHFR, CEBPA, HCST, APOC1, INTU, PPP2CB, IFNGR1, PGD, HLA-DRA, ADA2, JAML, XAF1, SLC15A3, CCR5, CAMK2N1, TLCD5, FAT4, NPC2, PARVG, THEMIS2, KLHDC7B, FOXP3, RNF175, IPCEF1, OAZ1, HSPA4L, TNFAIP2, TAOK3, RFX5, SIRPG, SERPINB1, MS4A1, TAP1, TRERF1, TMEM9B, ZNF112, SIDT1, LPAR5, CSNK1E, FGL2, AFDN, RNF34, IFT172, BCL2L11, LIPA, ABRACL, SUN1, FLT3, FRK, PREPL, ARHGAP45, JADE2, ARHGAP5, LCA5, RASL12, TAP2, EFHD2, PPP1R18, TRIM14, HLA-B, CSTA, TRIM9, ALDH7A1, HENMT1, RTL6, CD244, CORO7, CTSH, FDCSP, LYN, DIXDC1, TLR4, TMPO, VIP, RGS5, SSR4, DMXL2, GNG5, ZNRF2, EXTL2, IKZF3, XBP1, IDH1, CERKL, CD68, ZBED2, CHML, ZNF683, PILRA, TRAT1, PTBP3, PTPRC, HSPBAP1, MILR1, KLRG1, CORO1B, NINJ2, STAT2, PIK3AP1, SLC25A23, SIGLEC8, DTX3L, SLC7A7, CAMK4, PGAP1, OAS2, PTGER4, PARP12, NADK, NAAA, PTPRE, ACTR2, MPEG1, LITAF, LY75, RAB27A, PTPN22, LAMC1, ROM1, C1QC, TMEM106A, CDC42SE1, CSF1R, RNF130, TLR8, SIGLEC7, TXK, CST7, GPSM3, MICAL1, SLC16A2, TRIM21, CYTH4, NSMAF, DOCK10, DGKZ, LILRB1, SCLT1, SKAP1, CTSD, TRIM2, TSHZ1, ARPC5, HLA-DRB1, CHD6, P2RY13, TAGAP, FCRLA, C5AR1, ACTL8, CD69, CFP, PRR5L, RAD21, CITED2, CARD11, ARHGEF28, AFAP1, NECAP2, CCL19, EDN1, EHBP1, APOL3, MFNG, SMIM43, NMI, IGFLR1, ZNF790, DNAJC18, SPOCK2, ARHGAP25, FERMT3, ARSK, IL21R, GZMH, VAV1, EDA2R, ARAP1, STK10, UBE3D, TANC1, HLA-DOB, SOBP, PTPRU, RTN1, IRF1, PMAIP1, MREG, SCML4, ADSS1, RAB37, PATL2, LDLRAD3, CLEC12A, SVIL, DEDD2, ABI1, TRAF3, CCL28, GNB4, PLA2G7, DUSP26, FAM161B, MZB1, FCRL6, CXCR6, MS4A7, MYL6B, C3AR1, WIPF1, TBXA2R, TNFAIP1, LST1, CFL2, SLAMF8, KBTBD11, TRPV2, CHN2, LCP1, RNASE4, SLC6A1, ZNF48, GNA15, CD33, CARD16, ZC3H12D, PARP9, ZAP70, TACC2, SLC31A1, GAB3, MMACHC, DPEP2, DOK2, GPC6, PARD6G, PSTPIP2, MTMR14, MIER2, ZNF395, TIFAB, CD200R1, CD53, RGS1, CDC25B, JAK3, MPDZ, IL15RA, CD3D, PDE8A, ADAR, BTN2A2, MICB, ATOX1, PPP1R16B, TIAM1, N4BP1, SAMSN1, SLAMF1, TRPC1, ITGB2, PANK2, CASP8, TLR6, EDIL3, NAF1, ADCY7, NAGK, GIMAP4, JADE3, BANK1, SEL1L3, SUSD3, SLC1A3, CSK, PLXNC1, IRF4, CASP4, GGTA1, TNFSF8, KLHL7, PELO, POU2AF1, MOCS1, RGL4, IL15, CA9, YAP1, CSF2RA, HOXD8, SDCBP, FASLG, IQGAP2, KRT32, CLEC7A, PLAAT4, FNBP1, CD37, TMEM154, DERL3, UCP2, SLAMF6, CD300LF, TAF9B, IL17RA, PDZD2, VAMP8, CD6, SREK1IP1, SDS, CD86, P2RX7, GLB1L2, UBXN8, ABCD2, BEX3, CLEC4A, ZNF267, KCTD15, SNX20, ANGPT1, NR4A2, SP4, RPS6KA6, LSM6, TNS2, IFI30, DNAJC5B, SCPEP1, FAM78A, TNFSF13B, PPP1R3B, MAP3K2, MIPOL1, SEMA6D, HLA-DMB, CXCL16, IL2RG, PRKACB, CNPY3, RCSD1, CASQ2, IGSF6, EML1, FGF12, TIGD7, DUSP10, SEC61B, CKMT2, VAMP5, CXCR5, RNF166, HSPA12A, LACC1, MAP4K1, GCH1, ARFGEF3, LAPTM5, ZC3H12B, LACTB, NCEH1, EMILIN2, SECTM1, ITGAL, ACSL5, ASAP2, HTR1B, SRPRA, SCAPER, IL18BP, CLEC4E, DGKA, GPR174, UGCG, SP140, IFI35, HLA-A, SP100, IKZF2, UBE2L6, PARP8, KIF21B, CCDC22, VLDLR, IFITM1, TTC7A, PLCG2, BTK, NOD2, GP1BA, RHOG, TLR1, CASP1, ZNF217, FAM234B, TOR3A, DAPK1, AOAH, BMP2K, TNFSF15, PTPRJ, SASH3, GRB2, AGAP1, FHOD1, HCLS1, NUB1, MRTFB, RAB13, NR1H3, DAPP1, MAP2, LILRB4, MYOM2, TREM2, BIRC3, HSH2D, CEPT1, ZDHHC7, PTAFR, TBXAS1, PDE8B, GCSAM, ARHGEF10, CYTIP, SEMA4A, MCOLN1, H1-3, PCDHB14, MYO1B, GPR171, GJD3, TANK, TRIM5, CXCL11, TFEC, PSAP, MACROH2A1, GZMA, BAK1, TOGARAM1, PPP1R9A, PPM1N, LAIR1, SETX, SIGLEC10, SNAP23, SNAI3, TLR7, CR2, AKNA, MSR1, PCED1B, CYRIB, NMB, LAMB2, RNF19B, NABP1, BDNF, FBXO6, LRPPRC, CXCL13, KYNU, MOB1A, MGAT1, NPHP4, FCER1G, KLHL6, RNF180, PLCB2, CTLA4, SAT1, CALHM6, RIPK3, GPRIN3, C2, APOBEC3F, LRIG1, CD96, DOCK11, LILRB2, SAMD9L, NIPA2, ADGRA3, BAZ1A, LHFPL2, SMCHD1, GNA13, IFNG, ARPC4, RASSF5, PDC, PDE4B, FYB1, PSME1, GRIN2A, RASGRP1, APBB1IP, PTP4A2, RUBCNL, ARHGEF17, LCK, NAP1L5, CD8A, KIAA0513, WARS1, INPP5D, GPBAR1, ENDOD1, CD80, ITGA4, FERMT2, EXOC2, RPS6KA1, MGAT4A, ZNF84, EPSTI1, FNBP1L, CFLAR, IKBKE, PBOV1, CD72, CLEC9A, CNOT9, NFKBIA, ZFP1, ATP1B2, TRAF1, KCNA3, DPYD, PIM1, CRLF3, CSF2RB, CD14, RNASE6, FXYD5, CXCL10, ITGA1, INPP5A, KLRB1, TMIGD2, BIN2, HLA-DQA2, SGPP1, KIAA0930, PVRIG, RAB39B, PTPRCAP, GRN, RAB32, CYBA, MNDA, VPREB3, SAMD9, P2RY10, TMPRSS11A, CAPG, TMEM86A, GLCCI1, MID1, B2M, PSMB10, CTSB, MYB, SMAP2, ATP2A3, PSD4, SIK2, PIK3CG, CD22, TNFAIP8, ARHGAP15, OBSL1, IKZF1, FCMR, GBP2, PRKX, RHOH, PTH1R, SHISAL2A, CMTM7, AP1S2, CTDSPL, JAK2, TSPYL4, LTA, C1QB, ADAMDEC1, CLDN12, PTPN6, WWC2, THEMIS, FKBP15, KDM2B, GIMAP2, TUT7, RESF1, SLC29A3, PAM, FCGR3A, HTRA4, PPP3R1, ACP2, CXCL9, MCOLN2, SIGLEC9, SALL2, TNFAIP3, APOBEC3G, PSTPIP1, SP110, ANKRD44, PDE1C, ARB2A, CDV3, UBA7, CCSAP, RNF43, CCR7, CASP3, CDC42SE2, MS4A14, JAKMIP1, ZNF285, ST8SIA1, NLRC5, STX11, ARHGEF3, FKBP11, GPR18, ATP6V0B, TNFRSF14, OSTF1, ZNF214, PIK3R5, ZNF219, TSPAN9, BLVRA, GLIPR2, LIMD2, CYLD, PLBD1, TAF10, PTCHD4, SYNM, IL18, CD274, ZXDB, SYNJ2BP, PLXNB1, CHST11, XCL1, SCIMP, RASGEF1B, GJC1, LAG3, TRPT1, NFATC2, LYSMD2, ADGRE1, SAV1, HMGN5, GBP5, CECR2, MDFIC, PLEKHO1, SLC39A11, COL9A3, PDCD1LG2

Column: jitc-2020-001506supp002.xlsx-S9_Screen_CD3TCR_NegIRIS-Symbol
Genes (278): BRIP1, AURKA, ABTB2, SRXN1, EFTUD2, MCMBP, FEZ2, CCNY, MCM7, MBOAT7, PRC1, ZFYVE16, NAMPT, RASAL2, ARRDC4, PMS1, MAFF, GTPBP3, RDX, HLX, HAUS5, BANP, RCBTB2, YPEL1, RBBP4, PHC2, TSC22D3, SCD5, SMC2, DUT, RORA, VCAN, PFKFB3, TARDBP, TRAM2, GSPT1, FGFBP2, TNFRSF4, LRRN3, SCFD1, NPC1, TMEM88, PHACTR1, OTUD1, PPM1F, PRICKLE1, QSER1, PRG2, SLC25A16, GPR15, DENND4C, NRP1, CENPH, IVNS1ABP, TAOK1, CHEK1, IL6, FIGNL1, NSMCE3, TCTN2, C1QBP, ASXL1, CSF2, FDX1, POLR1B, GAS2L3, C1D, YME1L1, SPRED1, ATL3, ENO1, SKA2, RRM1, RASGRP3, UFM1, IL9, INHBA, IKBIP, IL3RA, LZTFL1, DDX41, EZR, LRFN1, MAP3K4, MCM10, AKT1S1, SERPINB7, CDT1, L3MBTL4, CMTM8, EHD4, ARL2, BHLHE41, ZP3, SLCO3A1, LRRFIP1, ANKRD28, SYNCRIP, IFIT1, SRSF1, GGNBP2, TSEN54, BCL2, DDX17, RNF24, NUS1, NUP58, KATNBL1, NR3C1, ZCCHC2, SLC7A1, IFRD1, MMP19, EGLN1, RFC4, USO1, MTPAP, TFPI2, BUD23, OSBPL10, GMFB, RFLNB, ANP32E, EGLN3, BBS10, PXN, S1PR5, ARHGEF40, SRGAP2, POFUT4, SLC49A4, JUN, VCPKMT, G2E3, MEF2A, DYNC1H1, TGFA, NUDT21, CEP170, RNF141, TPX2, TAF1D, SUPT16H, HBEGF, GTF2A1, ZC3H12C, VPS37C, RICTOR, WHAMM, ZC3H7A, NIFK, SLC15A4, TSEN34, EDEM3, CBX5, NAV1, DNAJB1, PA2G4, NETO2, SPCS2, TAF4B, SEC62, NOTCH4, CCNB2, LTB4R, TBL1X, MAF, ISG20L2, STX3, NDFIP2, MB21D2, PTGS2, TYMS, KDM4B, IER3, SPRED2, ERI1, CLIC3, BPTF, PGK1, RIF1, GPATCH4, SERBP1, RBMS1, SLC7A5, FUS, PTGDR, STAG2, METTL9, EIF5, SLC36A4, RPS27L, CLN8, DHX33, LIF, GSN, COMMD2, DUSP6, MANSC1, MMP14, PDK1, SLC3A2, HAUS1, NFXL1, MMP1, LEPROTL1, RYBP, CHST7, MANEA, PPP4R3A, CXCL5, BLOC1S4, CDKN1A, OAZ2, TCF3, TBL1XR1, SLC11A2, RIT1, DNAH3, CDC5L, PTEN, MCTP2, DEFA4, PCLAF, HIPK2, SLC38A10, ITPRIPL2, KLHL14, HSPA13, CERS6, CDCA2, BRD2, GTPBP4, MED23, NR4A3, CHST2, KLF10, FEN1, RBM17, RARA, JAM3, HMG20B, SPATS2, CDK5RAP2, CBR3, PRMT2, CDC50A, MIS18A, SLC27A3, CCNB1, USP1, SH3BP5, AGO2, ERO1A, ZNF620, ZMAT3, FSCN1, PAICS, GPRC5D, SYT11, ATP13A3, EIF5B, IL36G, DEPDC1, ABL2, MTHFD1L, ITGB8, TNFAIP6, CCT2, DNTTIP2, DTL, GPANK1, MYH9, SYNE2, MOB1B, KDM6B, DYRK2, CENPU

Column: jitc-2020-001506supp002.xlsx-S11_Week4_CD3TCR_27hi_210sig-Symbol
Genes (185): HIGD1A, ENTREP3, TVP23C, PANK3, HBE1, CD40, NUDCD1, EMID1, SAR1A, CCDC6, BRICD5, BLCAP, ACAN, VPS13B, ARMC2, GPR108, COX15, GART, MAPK3, HNRNPU, TIMM23, SFT2D2, CNTROB, AAGAB, KCNG1, MAP3K12, INSL3, ABCD4, CHRNE, PRPS1, ING2, USP14, PTGES2, DCP1A, NME9, MCCC2, UBE3C, HSPA4, SHROOM3, INHA, MTNR1B, OR56A1, GNL3L, NOP16, GTPBP10, GRSF1, NOTCH4, LSM10, SUPV3L1, AGER, HNRNPAB, FAM20B, FGFR1OP2, DAPK2, CCT7, KRTAP20-3, SPACA6, PLAA, OXER1, ZFYVE19, LUC7L3, NXF1, CEND1, CENPT, TRIM17, LCE3A, UBE2O, CXCR4, HSP90AB1, C2CD3, YWHAG, SRP19, CYP46A1, CNMD, KCNJ4, SLITRK2, FOXS1, CENPM, SLC32A1, BRINP3, ZMAT1, LRRC47, KAT8, NKX6-3, H2BW1, ABTB1, SCFD2, MAP3K15, NTNG2, MAGT1, MAGED1, CHST12, CHRNA9, JSRP1, SCNN1D, SPON2, OR2M5, MTCP1, NT5C1A, PARVG, HMGN1, SIRAL2, SGPL1, RFTN1, IQCF2, CCT3, LTC4S, CAPS2, KDM5B, CES4A, LHFPL7, GLIPR1L1, MINDY2, GEMIN8, ZNF486, KNTC1, LIPF, FRS3, TJP2, CCDC18, SEH1L, KIAA0825, HRK, SPATA31D3, PRKCA, RNPC3, CASK, ATP12A, SCGB3A2, TOR1AIP2, MBD6, CACNA2D1, SLC15A2, RXRB, MTF2, RCE1, SULT1C3, LRRIQ1, TMEM259, CIMAP1A, LUC7L, NYAP1, PPA1, DNHD1, SLC28A2, VSTM1, RTN2, UBQLN4, UHMK1, ZFP36, IP6K1, DDX21, XAB2, VAMP1, DOCK6, ATOSA, ZNF628, FBXW11, FOS, ETFB, AMELX, NOLC1, ATP8B3, M1AP, KRTAP20-1, KIFC3, ZNF623, RALGDS, PAXBP1, RCOR3, TRPA1, CREBZF, APPL2, TAS2R50, RING1, CCNL1, LRCH3, HSD17B12, FSHR, OR4A5, JUNB, MFSD2B, CAPRIN2, CCKBR, PAICS

Column: jitc-2020-001506supp002.xlsx-S12_Week4_CD3TCR_hallmarkIFNG-Symbol
Genes (199): IL15RA, OASL, CMPK2, SAMD9L, CD69, IRF8, TOR1B, PSMB10, LGALS3BP, CASP1, APOL6, PSMA3, IRF7, HLA-DMA, RTP4, CCL5, NFKBIA, RIPK2, EIF2AK2, DHX58, TRIM25, CXCL10, PTPN6, STAT1, HLA-DRB1, IL18BP, GZMA, TNFAIP3, PFKP, TAPBP, TNFAIP2, ST3GAL5, NAMPT, SOCS1, TRIM26, FAS, RSAD2, NUP93, IRF4, IFIT1, IL7, ZBP1, TXNIP, XCL1, STAT3, GCH1, UBE2L6, PTPN2, NLRC5, IFI27, STAT4, OGFR, CASP8, SELP, GPR18, FCGR1A, HLA-DQA1, CD38, EIF4E3, ZNFX1, NOD1, IRF5, IL6, TDRD7, CIITA, PSMB2, LY6E, SP110, SOD2, PML, CASP3, CXCL9, C1S, CFB, IFITM3, CD40, HERC6, IFIT3, IDO1, RBCK1, PNP, PTGS2, IFI44, SSPN, CASP4, PIM1, VAMP8, SERPING1, HLA-B, IRF9, ARL4A, FPR1, BATF2, EPSTI1, VCAM1, ISG15, ICAM1, CASP7, RNF213, ARID5B, CMTR1, IFIH1, NFKB1, MTHFD2, BPGM, IL2RB, TRIM14, IL15, PLSCR1, CFH, IRF1, TNFSF10, BST2, ADAR, PSMB8, PSME2, PTPN1, STAT2, IFNAR2, CMKLR1, LCP2, LATS2, CD274, IFITM2, TMT1B, OAS3, IRF2, VAMP5, IFI30, TRIM21, HELZ2, XAF1, KLRK1, C1R, CCL2, SOCS3, PSME1, PARP12, P2RY14, UPP1, WARS1, ISOC1, GBP4, IFI44L, HLA-A, TAP1, FGL2, OAS2, DDX60, SRI, BANK1, CDKN1A, PDE4B, PARP14, CD86, MVP, USP18, PELI1, HIF1A, MX1, SECTM1, NCOA3, CD74, SPPL2A, TNFAIP6, MT2A, CCL7, SLAMF7, CXCL11, PSMA2, B2M, RIGI, HLA-G, AUTS2, MX2, RAPGEF6, ISG20, PSMB9, LAP3, IL10RA, IFI35, BTG1, LYSMD2, CSF2RB, GBP6, ST8SIA4, PLA2G4A, NMI, SLC25A28, SAMHD1, IL4R, JAK2, RNF31, MYD88, IFIT2, TRAFD1, PNPT1, ITGB7, RIPK1
